Paper: PMC10290065
Gene lists read by software from the paper's tables and supplementary files (Rummagene). Names were converted to human gene symbols, whatever the organism studied; row order is not kept.

Column: 41467_2023_39437_MOESM1_ESM.pdf-2-FN1
Caption: of this Article contained errors in Figure 6 and its corresponding legend; Supplementary Table **2**  Updated Supplementary Information
Genes (21): ACOT13 ETNK1 FAM117B GALNT1 GOLM1 KLF16 LAMB1 MAD2L2 NDUFB11 PCLAF PON2 RAB12 RBM24 RIOK2 SDF4 SHCBP1 SLC1A3 SMYD2 TEFM TMEM9 WRAP73

Column: 41467_2023_39437_MOESM1_ESM.pdf-3-Gene; 41467_2023_39437_MOESM1_ESM.pdf-4-Gene_name; 41467_2023_39437_MOESM2_ESM.xlsx-Supplementary_Table4-Unnamed_4; 41467_2023_39437_MOESM2_ESM.xlsx-Supplementary_Table5-Unnamed_4; 41467_2023_39437_MOESM2_ESM.xlsx-Supplementary_Table6-Unnamed_2; and 1 more
Caption: of this Article contained errors in Figure 6 and its corresponding legend; Supplementary Table **2**  Updated Supplementary Information
Genes (22): ACOT13 ETNK1 FAM117B FN1 GALNT1 GOLM1 KLF16 LAMB1 MAD2L2 NDUFB11 PCLAF PON2 RAB12 RBM24 RIOK2 SDF4 SHCBP1 SLC1A3 SMYD2 TEFM TMEM9 WRAP73

Column: 41467_2023_39437_MOESM1_ESM.pdf-5-Unnamed_0
Caption: of this Article contained errors in Figure 6 and its corresponding legend; Supplementary Table **2**  Updated Supplementary Information
Genes (13): ACOT13 FN1 GALNT1 KLF16 MAD2L2 NDUFB11 PON2 RAB12 RIOK2 SHCBP1 TEFM TMEM9 WRAP73

Column: 41467_2023_39437_MOESM2_ESM.xlsx-Figure4_a-Unnamed_4
Genes (46): ADK BST2 CASP3 CD209 CDC73 CHD6 CPSF4 CTR9 ENPP1 FDPS FMR1 FURIN GBP1 GBP2 GBP3 HERC5 HMOX1 IKBKB IL1B IL6 IRF7 ISG15 KEAP1 LEO1 MET MORC3 MX1 NQO1 PABPN1 PAF1 PML PYGL RIGI RRP1B RSAD2 RTF1 RTRAF SKIC8 SLC26A3 SMU1 STAU1 TGFB1 TXNRD2 UBA7 VDAC1 XPO1
